Paper: PMC9117570
Source: Rummagene, which extracts columns of genes from supplementary tables. Genes are given as human symbols even where the study used another organism, and not in the table's order.

Column: v1.xml-Table_2-GENE_NAME
Genes (7): SOD2, SOD1, MMP9, IGFBP5, GAPDH, FGB, MIF
